Gene lists read by software from the paper's tables and supplementary files (Rummagene). Names were converted to human gene symbols, whatever the organism studied; row order is not kept.

Genes (5): DDX53, GAGE7, SOX2, TP53, UCHL1
Column: fimmu-15-1518431.nxml-Table_2-TAAB; fimmu-15-1518431.nxml-Table_3-TAAB; fimmu-15-1518431.nxml-Table_4-TAAB

Paper: PMC11688370
